Gene lists read by software from the paper's tables and supplementary files (Rummagene). Names were converted to human gene symbols, whatever the organism studied; row order is not kept.

Genes (9): C12orf57, C2, C3, C4A, C5, C6, C7, C9, SUPT20H
Column: v1.xml-Table_17-No

Paper: PMC13741424
